Source: Rummagene, which extracts columns of genes from supplementary tables. Genes are given as human symbols even where the study used another organism, and not in the table's order.

Genes (1223): ARHGDIB STAT5A PDE6G SNTG1 MGAT4C CDS1 CELSR2 STAG3 BCL11A CDC14C GSDMD ARHGAP4 SORL1 VAMP8 GRM8 LYN DHRS3 ADAMTS16 PNKD CD209 RASSF2 FOLR2 TMEM163 CDA XCR1 ATF3 RAB39A TNFSF8 ABHD12 ARHGAP45 ZNF124 TNIK SLC27A3 RGCC CHORDC1 TBC1D2 CEBPE CPM RUNDC3A C11orf71 ST14 ANGEL1 MNMIP1 PYGL SIGLEC9 FCGR1A IRF5 ZNF251 GDF5 ZMYND15 SEMA6B BPI CD14 CYTH4 VAV1 EXOC3L2 MFSD1 DNAI7 ESR1 MYO1G GREB1 CALCR ALPK1 ALDH3A1 SP140 CLIC2 PLCB2 FAM241B TUBB3 FUCA1 BST2 RNF130 ITGAD NCF4 GALNT6 ATP6V1F TMEM170B PCSK6 TRAF3IP3 DSC2 SLC18B1 C9orf72 GSDMA WDR91 NDRG2 CD4 SIRPB1 FHIP1A AP2A2 CD163L1 MPP1 NCF1 LGALS3 REEP1 NINJ2 SLC31A2 MYO1F CD38 SIGLEC14 MMP25 JPH4 POU2F3 NFKBIE CD36 SLCO2B1 CRLS1 DTNB RIBC1 GCHFR CLEC7A CMPK2 SLC12A7 CEBPA CR1 QPCT NPBWR1 TREML1 KCNC3 IGSF6 OTULINL SLC25A19 FKBP5 OVCH1 ACP5 RIPK4 VSIG10L ARHGAP25 SUSD1 THEMIS2 KCNAB2 TM6SF1 SIGLEC15 CNNM4 DLK1 MMD CTSH ZNF554 CCL8 NEFH ACP3 CD37 NECTIN4 NPC1 GASK1A CRYBG1 ABHD8 ARAP2 MAPK13 GRK6 IL1RN TMEM52B TEKT2 TNFSF14 RAB11FIP1 CAMK1 EVI2A SCN3B RASSF4 UCP2 ACTN3 SELPLG MMP3 REPS2 CXCL3 NLRP3 IFIT3 SLC6A12 GRN SLC22A15 CSTA FZD5 FBXO16 ATP1B1 RHBDL2 THOC3 GPR156 TLR7 RTP4 FGR FGD3 OVOL1 TUBB4A PRKCB TYMP C7 P2RY11 S100A8 ID2 ADGRE2 FERMT3 CMKLR2 SCARB1 CCNA1 SLC43A2 MYO7A AIFM3 ATP2A1 MEST PIK3CB CYP1A1 CLIP4 ABCA1 SHTN1 SLC39A8 MTCH2 FAM209A ZPLD1 TBXAS1 SLC36A1 ADA2 AP1AR VSIG4 GPRIN3 FXYD2 GM2A CD48 APOC1 ABHD6 SAMHD1 OPN3 SAT1 DAPP1 PTK6 SPNS2 SUCNR1 GPR35 GAPT ZNF267 MYO16 MEFV RASSF5 MAP3K8 CCDC181 AKNA GLT1D1 DMXL2 WDR7 ANXA3 OGFRL1 TSPAN33 NFKBID SFMBT2 TENT5B SIRPA PMCH CD300E E2F8 CACNA2D4 GPR141 FCGR3B TRPV2 MAP3K21 SCG3 CATSPER1 LCP2 BRICD5 ICAM1 PSAP PLEKHO2 RUNX3 SOAT1 GGTA1 CSF2RB MYOCOS ITGAL LRRK2 SDS LRRC63 ASNS AKAP3 TAFA2 LAPTM5 SV2C SRGN SCLY ITGB2 GJB2 ZNF470-DT RIN3 LRRC4B FSCN2 ZNF589 CDC20 GSG1 VAC14 TNFRSF9 CD68 CTSS DHRS9 FTL TMEM150B RNF135 KLK4 HCK EPHB2 RARRES1 HCLS1 NPIPA7 JAKMIP3 CYRIB PGM5 GRK3 PDK4 LRRC66 LITAF ENKUR C3AR1 CHST13 SPIRE2 BLVRB P2RY2 TMEM71 IFIT2 TYROBP PLIN2 ARRB2 GKAP1 SLC7A11 ATP6V0D2 LURAP1L SMN2 IFI35 DTWD2 ANKRD63 SLC25A35 FCMR SULT1C2 PDE3B TNFSF13B PIK3R5 DUSP10 CSF3R GSDME TNFAIP8 SQOR KIF5C CSF1R PLBD1 KCNJ1 DUSP15 GRM5 CORO1A GBGT1 A2M HSD17B14 TMEM92 TNFSF13 ARL11 BEST1 PLD3 ALDH1A1 ABCC3 DEF6 WNK3 CHRDL2 HAVCR1 TFAP2C ACSM3 SRRM3 FPR3 ACOT13 ABAT NOTCH2NLC PYY DPF3 MS4A4A BTK TTYH2 IGF2R GPR65 FGL2 PARP15 TNFRSF1B MATK FKBP15 CD74 FTH1 BATF2 UBXN2B VENTX MYMX TMEM191C DHX58 IKZF1 APOBR ZNF492 TAGAP SPI1 MREG SLC7A7 JAKMIP2 PSME1 TMT1A CYTIP ACP2 PLEKHM1 LEFTY2 OTUD1 HAAO GABBR2 KCP TBC1D3D LCE3A HK2 TDP2 C19orf38 TREM2 CD9 RHOF PSTPIP1 CXCL8 CRTAM PIK3CG CST7 PPARG CYP27A1 IFI30 TMEM144 HID1 TASL RAB38 CD274 CORO2A CD244 SLC26A11 CCDC170 PTPN22 HPD PTAFR SLC16A12 RETREG1 SDSL SYNGR2 CIROZ CCL2 MGLL KIF16B NOXA1 CADM1 NPL LIN7A OCSTAMP FAM167B HAMP CSF2RA OAS2 RASAL1 FMNL1 ENPP4 ZCCHC2 GSAP CYSLTR2 FYB1 RAB42 PLAC8L1 KCNK13 MPO C6orf141 SECTM1 CYTH1 TFEC SLC39A11 SPATA12 PARVG ALDH3A2 PLCG2 S100A9 CD22 UNC93B1 SETDB2 GADD45G NLRC4 SYK RGMA TRIM36 TBX4 DMXL1 STK33 PDE6B MTMR9 SEMA4D GCH1 IFI6 RBP7 ARHGAP27 HNMT DPYD TCN2 REL CD302 TMPPE NCKAP1L CD84 IMPA2 MMP9 SPN BAIAP2L2 AOC1 LY96 M6PR PACC1 KYNU RAD21L1 CISH FNIP2 ME1 IL34 CCR5 SUSD3 SLC29A3 CD58 KCNE3 HRH2 HCST WIPF3 ATP13A3 MERTK MAP3K1 GMFG TIGD3 TMEM106A EPB41 ARHGAP26 MAP7D2 DOCK11 DOK2 RBM47 SAMD15 OSGIN1 PARP9 GPX1 TLR1 IL10RA PLPP4 MCOLN2 KLHL6 SELL HCAR2 LGI2 CCDC69 C4A STAC3 DLX1 ARHGAP9 AGAP2 FBXO6 TIPE2 FCER1G ATP6V1C1 AMY2B EMILIN2 ZNF185 MEI1 PLEK EPHX1 RNF13 MCEMP1 CDH17 CCDC62 ABCD1 RTN4R ANGPTL5 TMC8 DMTN SGK3 CYBA FCHO2 AP5B1 MSR1 C3 ZNF625 VAV3 SELENOP LACC1 ZDBF2 GPNMB HEXB CXCL1 SLC22A5 CCDC188 SHMT1 GTF2H1 SMIM11 VNN1 LDHA TLR8 IL12RB1 ABCA7 CEBPB TRIM47 ALOX15B TMC6 TMEM140 SLC16A10 CYP2S1 SLC46A1 OAS3 TBC1D10C HIF3A ASAH1 RCSD1 FLVCR2 C16orf96 MAOA CBS CLYBL CCRL2 SULT1A1 TMEM176A IL4I1 MR1 LYZ SLC2A9 CCDC88B STK40 PAX8 SLC9C1 EYS CPB1 IL18 CSTB NEU3 TIFAB CD300LB CPNE9 PPARGC1B STX11 SLC2A5 TMEM74 NOD2 GNA15 TNFAIP3 ASRGL1 CXCL16 FXYD6 DCAF4L1 SLC27A1 BLTP3A TPP1 PLXNB3 SLC11A2 TFEB SPMIP4 ATP8A1 PLCH2 MNDA ACOT11 ACSL5 AIFM2 TESK2 CYBB PAQR5 NIPAL4 SIT1 NUP210 GRAMD4 ZNF878 DAGLA DHRS4 CYB5R4 BATF CYP27B1 MGAT4A ADAP2 IL6R ATP2A3 PIK3R6 MAP7 LGALS9 TFCP2L1 SGK1 EPB41L3 SLC30A1 PRICKLE4 ARHGAP30 CD86 DOP1B HSD3B7 ADAM8 OAS1 CYB561A3 GPR34 VIPR1 SCART1 HK3 CNR2 PGAM2 CD101 ADAMDEC1 AP1S2 MAN2B1 SLC46A3 MEP1A IL2RG CEBPD EEFSEC PTER CCR1 ATF5 P2RY6 GNGT2 SAMSN1 EBLN2 RADIL GAB3 SLA APOE C16orf54 MX2 GRAPL NPFF LDLRAD4 HS3ST2 CLEC17A ATP6V1B2 DBP CD300C EHF PTPN6 GPR84 ADH1C NR1H3 NPC2 APOL6 PRC1 GPHRB MCRIP2 AURKC MIXL1 ADGRE1 CD300A AMZ1 MCF2 TXNIP SIGLEC1 IFNLR1 IL18BP CASS4 CLMN ZFP92 SLC8B1 CTSC IRAK3 ENPP3 HSBP1L1 IFNGR1 COXFA4L3 PARP12 IRAG2 PRKAG2 AMPD3 PILRA CTSB ATP6V1A DTX1 GK MKNK1 PRRG4 LGMN MST1 DNASE2B CEL CCDC88A CYP1B1 MX1 PLA2G7 UBASH3B ZNRF2 KHDC1 TMT1B PHACTR1 SGPP2 TEC TTLL9 BMF CLDN23 TLR4 FGF12 GPR137B ELOVL7 SEMA4A GADL1 PTPRZ1 RASAL3 ADPRH PDE10A LRRC70 ENTHD1 ACSL1 MRO CD300LF PLA1A SASH3 HRAS YPEL4 DRAM1 RENBP CD33 CD52 DRAM2 PPM1L HAVCR2 ZNF541 ALK SLC38A6 C5AR1 KIAA0930 EEF1D ZNF385A ABCA9 MRC1 LPAR6 ITGAX PTGER4 NUPR1 PRSS36 CASP1 ZFYVE16 C9 CTSL MYOZ1 DENND4C GPR157 PRAM1 N4BP2L1 PANK4 CTSV IL7R ECHDC3 SLC17A7 SFTPD NYAP1 CD83 LAT2 LIPA SLC35D2 SCIMP JAML NAPRT TLR5 MOB3B CGB7 PLXNC1 SNX10 SIGLEC10 TRIM14 RNF228 MITF ITM2A FGD6 SCD CCL20 VWA5A AQP9 CSF1 P2RY1 FBP1 VSIR TXNRD1 HSD17B6 ST6GALNAC2 KCNA3 HLA-DRB1 TXK CARD14 CD80 EGF FFAR4 GAL3ST4 DLEU7 ADORA2B PAX9 LTA4H CYSLTR1 PIPOX MAFB ADCY7 EGR2 CASP8 NLRC3 TLR6 ANO2 GLA NCEH1 PROB1 P2RX1 CDK3 P2RX7 IDH1 SLC15A3 INSYN2B PEAK3 RAB7B COL23A1 SGTB C10orf105 SRSF12 GALC CTSD SLCO4A1 BST1 UNC13D SLC19A3 DOCK2 RAP2B LACTB FAIM PLEKHA2 GLUL PODXL2 SLC45A4 GPR132 PTP4A1 RCBTB2 EVI2B FIG4 IFIH1 CLN3 TLR2 TMEM266 NFKBIA SEPTIN3 B4GALNT4 SLC28A3 C3orf62 LONRF3 SCUBE1 SOWAHD DOK3 DOCK8 TM4SF19 RIMS3 DHDH SNX24 STAB1 HERC5 NTRK1 NABP1 RNASE6 PTPN18 SNTB1 ANOS1 CD163 BHLHE41 KCNQ1 GBP5 ST18 CLEC4E IL17RA FTCDNL1 ADORA3 INHA ACER3 L1CAM P2RY8 EMC9 TMEM51 CIITA NFAM1 ROBO4 TIAM1 PIM1 PARP14 TEDC2 IRF8 SLC68A1 LHFPL2 ADAP1 ZKSCAN7 TRPM2 SLC47A1 YWHAE SPINT2 FMN1 ST3GAL6 ATP6AP1 DENND2D BIN2 SMCO4 CACNG6 RSPH3 DPEP2 P2RX4 SEPTIN5 MS4A6A IGSF10 HS3ST1 ETNK2 KMO KIF26B NHLRC3 GRIN3A SLC25A10 SLAMF6 CLEC12A TBC1D3H SLC37A2 RAB20 MRPL2 TRIM58 KCNE5 PAPLN CDK7 PTPRJ BLNK CAMP PRKCD KLHDC8A CHMP4C LRRC25 DAO IFI27L2 OSM MXD1 CDK18 MBP RNASET2 PSEN2 RTN1 PKD2L1 PTPRO SERPINB1 MACC1 PLPP2 CHRNE PPP1R9A CNDP2 TMEM37 TNFAIP2 RBP1 CLEC2B TMEM176B CDH23 FPR2 ARRDC4 SLAMF8 TPD52L1 TNFSF9 CORO6 MIF4GD LPL SDK2 SIDT1 TMEM86A SEC14L6 WDFY4 TCN1 PADI2 EEPD1 FGD2 FCGRT RASGEF1B GCLC SIGLEC8 CARD9 CAPG LY9 PLEKHB2 IL1B FDX1 C1QC BIRC3 KCNJ5 STXBP2 CPVL CD53 ATP9B PTPRC GPAT3 AOAH SNAI3 DENND1C SPINT1 ABCA10 GATM CREG1 SLIT1 C1QTNF2 RHBDF2 ARHGAP15 CRYBB2 HMSD SLAMF7 DNAJC5B TNFSF15 PRRT2 SGPL1 VPS28 HTRA4 MPND SNX20 PKNOX2 KIAA0319 SLAMF9 SLC6A6 EFNA5 SCN5A GCA SALL1 PLB1 SERPINA1 GPR150 LY86 PTK2B RASGRP4 IQGAP2 DDX60L FUOM PTPN7 B3GNT7 GGA2 PMFBP1 CCDC78 PPT1 NPAS1 RCAN3 MARCHF3 BCL2A1 SLC16A6 HTATIP2 SHANK1 SLC9A9 FABP3 PARP4 MARCHF1 ACRBP LACTB2 EPSTI1 MGAT1 C1orf162 HCAR3 RNF144B MYH16 CCL7 PIK3AP1 INKA1 CTSZ ACAP1 DTX3L FGF16 UGCG MBOAT1 TMPRSS13 WAS DICER1 FRAT1 TNFRSF8 ALDH2 TAC1 PSD2 ABHD3 SDCBP ZNF438 SPP1 ATP6V0A1 TMIGD3 IL10 CRYM SAMD12 NINJ1 GRB2 MS4A7 CD180 KLHL23 ZNF593 ZFYVE26 PSD4 CLDN7 CD72 MMP7 NCF2 NRROS TRIM6 CIMAP1B TPSAB1 ME2 ICAM4 KBTBD8 ITGAM SLC48A1 MILR1 EPYC CXCL2 F2RL3 LCP1 TMEM138 SLC1A3 MCOLN3 GPR183 HINT3 PGF SLC11A1 MOSMO DAPK1 PDE1B PLTP SIGLEC7 SCIN ATP8B4 RAC2 MARCO SLFN12L HVCN1 SPOCK2 RRAGD FCGR2C GNPTAB LY75 ADAM28 CUZD1 BEX2 TRAF1 ABI3 PLA2G4C CIPC EGFL6 HPSE L3MBTL4 ZC3H12D GARIN1B CA2 TFRC DNASE2
Column: 13075_2026_3849_MOESM3_ESM.xlsx-M2_vs_No_Macro_UNSTIM-M2_vs_No_Macro_UNSTIM

Genes (1551): LCP1 ST8SIA4 SLC8B1 NMB KIF20B UNC5B FCHO1 SLAMF7 GALC BMP2K PIK3CB MSI1 IL11 NLGN4X TNFRSF25 GAPT FAM111B EEF2K LENG8 RASA4B ZNF470-DT CHAF1B SPATA12 DEPDC1 SEMA4G OSGIN1 PLIN4 CLEC5A CRLF2 RNF130 FAM227A ZNF804A RAB3IL1 FOXP2 SLC37A2 SPINT1 EZR HEY1 SPN FOXL2NB MYO16 ALDH3A2 ERI2 SDCBP DCSTAMP SCG2 P2RY1 FAM209A PLVAP DOCK11 ZFYVE16 TBC1D10C HPSE ZCCHC18 LYG1 IRX5 ARHGAP9 LACC1 HTATIP2 REL ARL6IP1 CIROZ HYAL1 ERVMER34-1 PLXNB3 ALOX5AP MITF DNASE2 GPC4 FTL REC8 DHDH SFR1 B3GNT7 MCOLN3 SGCG AP1M2 RGS11 ABCA4 SMIM8 C5orf47 MAP3K5 FERMT3 CLEC7A TF PLIN2 TNFSF11 SERPINA1 PILRB FOXN2 ORC1 CYSLTR2 CCL26 ATP6V0D2 TRIM14 CXCL3 SLC39A8 DAPK1 FOLR2 MAFB GLIPR1 SLC31A2 SLC2A9 SH2D3C MERTK CD83 CRTAC1 USHBP1 ITGB8 AKR1B10 DHRS3 DOK2 RASSF2 MAP3K21 FCGRT LRRC36 NLRC4 RTP4 HIVEP3 MMD BLTP3A SFMBT2 SP140 C17orf67 LILRB1 TMEM86A VAMP8 EGFL7 SLC29A3 GRIN3A ITGA9 EXOC6 NRG3 SEPTIN5 ACP5 AOC3 DTX1 HK3 CLSTN3 KCNN1 SPIN4 MARCO IRF5 CBX2 SLC16A6 DLX4 DDIT4L GATM ACP3 PLEKHA6 CRTAM TFRC IDH1 CSTA GGNBP2 OCSTAMP SLCO4A1 TMT1B CCRL2 DAGLA RMI2 BCAN CCL13 CEBPE HCST PARVG RASSF7 ICA1 PTK7 KIAA0319 UBXN11 FBXO39 SUSD3 SIDT1 ABHD12 IFI30 IGSF9B PTPRC EEIG2 FNIP2 NPIPB15 BCL2A1 CDS1 HOXB6 TMIGD3 VWA5A POLR2J3 FGD6 SDS PTGER4 RGCC IL10RA SCHIP1 CYSLTR1 CTRL BSN SH3BP1 IL21R VENTX FOSB IL2RA SGK1 NR1H3 DENND6B TLR3 CD33 GRIP2 APOE CASS4 PUS7L RASD1 GCA ECHDC3 LRRC66 RNASET2 NPTXR FXYD6 COG5 CD52 FGFR4 NCKAP1L ARRB2 MSR1 CD300LB GCK XIRP1 DHRS9 GPR137B GJA4 SLC4A5 NSG2 SEMA6C MEP1A FGF18 SLC25A19 CXCL8 CLEC12A HS3ST1 ZMYND15 PTPN7 SEMA3C RUBCNL IL2RG HERC5 NPIPB8 RBP1 MFSD2A TAFA5 TNFRSF1B PMEPA1 NEU3 SERPINB1 PLCG2 SLC6A12 KIF16B MAP3K1 GLA SLC15A3 IL12RB1 SYT7 PRRG4 ZNF124 HNMT NLRP3 CLDN23 SLC26A11 SOWAHD GPAT3 DYNLT4 ADRB2 ADORA1 SPMIP4 CCL24 KCNJ5 CHST4 IFIH1 MAS1 LIPG COQ2 DLX2 SLC11A2 ST3GAL5 HIP1R ITGA4 CLN3 FERRY3 IQGAP2 CYB5R4 LRRK2 MMP7 SSC5D GARIN1A LRRC32 CHST13 OSM MCRIP2 SLC38A3 FKBP15 UNC13A SULT1C2 IL6R KCNE3 ADAMTS14 TLR2 ZFYVE26 SHC2 MKNK1 FAIM2 EMILIN2 SLC22A1 SSTR1 PAQR5 PLXNC1 NPDC1 PLXNB1 SH2D4B PALM KLHL35 PTCHD1 MPP1 MYOZ1 LY9 SEMA4C BHLHE41 GRM4 FGD3 VNN1 EPB41L3 GUSB GNA13 ADAMDEC1 CGAS CD84 ACRBP ATP6V1A CD4 TFAP2C CD9 C19orf38 RAB20 PMFBP1 FAIM CTSZ DOP1B APOBR HPGDS TSPAN11 SLC25A40 TPMT FCGR2C KCNE4 SLC46A2 STAB1 MDFI VCAM1 VAV1 CASP1 MARCHF1 PACC1 ZNF599 DPYSL4 TET1 SPTLC3 HCRTR1 DEF6 PLEKHA7 EFCAB12 CCDC7 MYO7A MAMDC2 AOC2 MS4A7 ITGAM ZNF438 FZD5 WDFY4 UCN2 CEBPA ATP2A1 FBP1 ATF7IP2 IL34 ALDH1A1 MTMR10 CTSS SOX18 CCDC183 MFSD6 EML4 GLI2 SIGLEC11 PPM1J TTYH2 RAB8B SPI1 PRKAG2 CD22 AGMO TBX21 DNM1 BEGAIN POLQ IL17D ARSL TXK RIMS3 ANKRD44 UNC93B1 GARIN5A KCNAB2 PILRA WNT7B KAT2B CSF3R MDH1B MOV10L1 MREG CIITA CPM IFI6 LYN CD244 CTSC CLU HAVCR2 ARAP2 PTGER3 COL7A1 FMN1 MYLK2 LAT2 RAG1 SLA TCF7 DCHS1 DDX60L CCDC152 SLC68A1 TEC AVPI1 EPHX4 DENND11 PARP9 CMTM8 RAD54B IL1B TSPAN33 H4C5 RBM47 ADM5 SIGLEC14 ARRDC4 TNIP3 KANK3 TMEM266 NAAA KBTBD8 FGR TNFRSF9 CSF1R CYP2S1 CYTH4 SYNE4 CD14 TREM2 NRIP3 ESR1 ITGAX TMEM163 INAFM1 CYB561A3 RAB39A GCHFR PPFIBP2 CD300E RTN4R PKNOX2 TNFAIP8 SCIN TMEM14C LY96 TEX14 AIFM3 OVOL1 RNASE6 CD163 ROBO3 TNFAIP6 IL10 MMP19 CYGB EAF2 SHF COL21A1 PAPLN RAB7B SEMA6B DLEU7 CD86 GRN MRC1 NEIL1 QPCT HEYL PRSS36 SIGLEC1 HYKK BIRC3 PIK3R6 IGSF6 ADAMTSL2 NUP210 PCDHGC5 MARF1 STK4 ICAM1 CCBE1 COMP NXF3 PTAFR RCBTB2 MS4A4A CAPG F2RL1 COL4A6 FKBP5 PRKCQ GJA5 CTSH ACSM2A ACP2 CLMN CCL8 VSIR CCDC88B DLL4 ZNF714 TNIK ABI3 IFIT3 TMEM71 DENND1B MCOLN2 KCNA3 NFKBIA SHC4 PTHLH SULF2 RGMA TFEB FYB1 JAML TDRD10 GOLGA7B TMEM138 IL1RN TWIST2 RAB42 NAGA ISYNA1 CPVL CD28 C9orf72 CD74 SLC25A35 SUSD1 EVI2A MBP ABHD14A CAMK1 GPD2 PDGFRB FBXW10 ABHD3 HAMP HSD17B14 ABCB4 PTK2B MSMP SPIRE2 ST8SIA5 TAMALIN OPN3 DOCK3 EEPD1 CYRIB LCT TMEM192 CISH PLA2G4C ZBTB20 ALOX15B PLEKHA2 CIMAP1C CELF2 PAG1 CEACAM19 CYTL1 KCNA1 GNRH1 TFCP2L1 CDC42SE2 C17orf107 FLT4 P2RX7 SGPP2 FABP3 NHERF2 LGI2 ANKRD63 LONRF3 ZDHHC2 SAXO4 KCNJ1 ATP6V1B2 ATP1B1 DNASE2B KCNJ8 TMEM144 SCUBE1 RETREG1 GPR143 SALL4 PIPOX FCGR3B VIPR1 COXFA4L2 MFSD1 BLNK GPNMB CCDC88A ENTHD1 GM2A ULK1 XCR1 KCNMB1 SPAG8 CLDN14 CRABP2 ADGRE1 CCR1 RASIP1 LUZP2 ACP7 TTC16 SAMSN1 SCPEP1 MAPK11 PPFIA3 SGTB HS3ST2 CD36 ATP6V0A1 CCDC188 RASL10B PRKAA2 GLT1D1 CXCR2 SLC28A3 FTH1 TIAM1 GNS TMOD1 EMB PTPRO APOC1 HINT3 CCL2 GPR4 MIOX KCNK13 PSTPIP1 IRS2 SQOR VAV3 GPR141 COXFA4L3 CYP27A1 GSAP KCNK3 PCDHA13 SAT1 KIF19 GGA2 CHRD ADORA2B CD37 CNGA3 SEMA4D PDK4 TUBB3 ATF3 RRAGD CD300LF ABHD1 ZNF589 CHD9NB SNX10 RARRES1 SLC7A7 FCER1G PLEKHG5 SLC11A1 CCDC200 SLC10A6 KIF18A EXOC3L2 PTX3 P2RX6 COL5A3 SLC4A3 INCA1 VAC14 PDGFA SGO2 MGAT4A PCDHB9 PJVK TENT5B MAP7 RASSF5 OAS1 TMEM150B VSTM4 ALK EGR3 FGL2 PDE6B KCP SLC15A2 MR1 GMIP ARL11 GRAP DOCK2 ZNF771 ZNF185 TMEM37 TM6SF1 CTSD CDH23 IL7R TRAF1 CHMP4C SH2D2A GBGT1 TGFA SALL1 GRAMD4 ADAM28 EGR2 ZFP92 SRRM3 CMPK2 KCNQ1 TMEM240 IL18BP CEND1 CHST6 NDST3 CPEB2 PPT1 CDK18 CD101 LPXN CEBPD MS4A6A TRAPPC3L COL18A1 CEBPB ASRGL1 MYO1F RAP2A U2AF1 TPSAB1 PKP1 SLC13A3 CSTB ITGAL TNFSF13 L3MBTL4 COL9A2 TRPV2 GDAP1L1 TMEM170B CDC42EP2 NUF2 ARHGAP15 LIN7B LCP2 PCDHGA3 TIE1 PLB1 DRAM1 AMPD3 SEPTIN3 S100A8 DENND1C GCNA PARP15 SLC4A11 GTF2IRD2B GALM SOD3 USP2 SCX RAD51AP1 IFNAR1 SRGN MMP17 FPR2 SAMHD1 PLCB2 APBA2 ZCCHC2 HPX ITGB2 GDPD5 LPCAT3 AGAP5 C4B KLF4 OTULINL PPFIA2 TRAF3IP3 VIP B3GNT5 ZNF385A PIK3AP1 RTN1 HPS3 SERPINB2 CCL7 SNX30 CD68 SLC46A1 GK ACER3 HCK CACNA1H ATG4C OSGIN2 PKD2L1 LDLRAD2 OSBP2 PPM1L TMEM45B MOSPD2 CD163L1 CSF1 UBAP1L SLC43A2 NPEPL1 GPR82 RUNX3 PLEKHB2 ATP1B4 TLR6 FGD4 BRIP1 PTPRN EBF4 SETDB2 RGS18 MBNL3 PDZD4 NRARP NPL TDP2 LAPTM5 PIP5KL1 CPED1 TPRG1 TSTD1 NCF2 IRAG2 CASTOR1 CSF2RA PLA2G7 ITGB7 NOS3 WNT9A NPC1 GBP5 C4orf33 MBOAT1 MICALL2 CHRNE DRAM2 DRP2 LSAMP PLBD1 ARHGAP4 MACC1 ZNF423 DENND2D TMEM123 SNED1 GLIS1 PDE9A NOVA2 CLEC18A ISLR2 TMCC3 SUCNR1 ID2 ATP8B4 DSC2 CD164 N4BP2L1 LGALS9 STYK1 SNX20 ZNF267 PAX9 RASAL1 HERC6 BRD2 CPAMD8 HAAO SCN5A CIMAP1B TZMP1 PTPN6 BIN2 PLEKHO2 HEY2 SAMD11 PADI2 RHBDF2 MYO1G MAMDC4 ANKRD23 SHLD3 S100B TLL1 MYBL1 SHTN1 SH3GL2 NBPF19 TXNIP DNAAF1 LRRC8B SORL1 DPYD MGAM TNKS NFATC4 SLC43A3 ENPP4 TNFSF13B RHOF CCNA1 CD226 BANF1 DPEP2 SGPL1 SLCO2B1 ACOT13 TPP1 NOTCH3 TNFSF8 ATP9B LMTK1 MIOS FRRS1 JPH4 ARHGAP25 KIAA0930 EVI2B ARMC12 CCN3 SIGLEC7 GPR78 AVIL HEXB MGLL PTPN22 TYROBP DMXL2 NKD1 DCUN1D1 ATP2A3 RASSF4 SOAT1 SYNGR2 RNF13 TLR4 LY86 AOAH CTSB GZMB C1QL1 LYPD1 TRDMT1 RBP7 SLC30A4-AS1 GRK6 GPR183 LRRC46 TRPC3 PRKCB TLR8 AIFM2 RAB11FIP1 OAS3 MMP10 P2RY6 PAX8 IQUB RAB33A NCF4 ANKRD24 PIM1 KY TMEM176A ODAD4 LTA4H MMP12 CCDC74B MEFV SLC2A5 SLC9A6 GCOM1 CD58 GPR132 LAMA5 RCSD1 TMEM63C RUMY2 PPFIA4 PEAK3 RAP1GAP ANXA3 SLC48A1 AZIN2 DNAAF8 C1orf162 ALDH2 AGAP2 SFTPD NABP1 NINJ2 CLIC2 TCN2 PLS1 ARHGAP30 ZDHHC11 FDX1 SLC1A3 TOX2 SYK CYP1B1 IL12A AHR MAOA PDE3B P2RY8 GNB4 RFFL TMEM255B ADAP2 IPMK KCNQ5 GLUL SEMA3E MPP7 JAKMIP2 PLK4 SECTM1 CACNG8 RASGEF1B CYP27B1 PKD1L1 VSIG10L SLC36A1 SULT1A1 UCP2 DAPP1 TMEM38B F2RL3 ADA2 SPP1 DMXL1 BDKRB2 AMT THEMIS2 FAM186B HAVCR1 GPR153 EIF4E3 CDA EFHD1 LIMS3 VWF GMFG PLEKHF2 P2RX1 ABCC3 SNAI1 TMC8 SH3BGRL DKK1 FRMPD4 FCMR M6PR CH25H DTX3L TBXAS1 MFSD12 SPATA13 ADAD2 SIM2 BTK TNFSF14 NPIPB7 CPNE6 SELPLG PTPRJ TLR5 KRT8 GPR65 ADGRE2 CLEC3B PRAM1 TMEM106A VSIG4 LDLRAD4 KYNU IRF8 UMAD1 VGLL3 CCR5 NLRC3 PHACTR1 CD72 FAM20A CRYBG1 HOXB5 C3AR1 FGD2 OLFM2 SLC16A10 ASB5 STXBP2 KRT3 SIGLEC16 HMMR ARC PCSK6 PYCARD LHFPL2 AJAP1 STAT5A IL4I1 HTRA4 DIRAS3 ANO2 APOA5 CCNJL STAC2 SLC39A11 ALCAM TMEM62 CD48 HSD17B1 HRH2 SCAMP5 SLC30A1 PSAP TGFB3 FOXS1 TNFSF15 DCLK3 HSD17B11 CKMT2 SCRG1 MLXIPL GRK3 CNDP2 BATF ARHGAP45 GAL3ST4 PLD3 AP1S2 NFAM1 MBD4 HOXB7 IFNGR1 CST2 TRIM36 CD300C SEMA3A SELENOP SLAMF8 NXT2 NPIPB11 CD180 MACIR ZNRF2 MATK CD300A GAS2L3 CD6 H4C11 CLEC17A ADAP1 SEMA3F CD38 ESAM DNAJC5B MNDA UGCG CORO2A ADAMTS10 RHPN1 L2HGDH SLC22A5 FRAS1 CRLF1 PSD4 OSCAR BLVRB NECTIN4 NOD2 IL1R2 GPD1 PIK3CG EXOC3L1 C3orf62 TIPE2 IL17RA ADRA2B IRAK3 LIN7A DUSP15 DSC3 IL18 ADAMTS4 ME2 CD274 MAPK13 CAMP RASAL3 IKZF1 S100A9 HDAC10 CEL NDRG2 LACTB P2RX4 DLX6 ARHGAP26 MFHAS1 PCDHB5 DOCK8 GNA15 ADPRH CA2 SIGLEC9 PARP12 ACSL5 CLEC4E SMIM32 TMEM52B TRPM2 CLGN GPX1 KCNC3 LVRN CIP2A ADGRG1 TMEM176B RAB11FIP4 MX1 SPTBN5 TMPRSS13 CREG1 TMEM92 RTL5 FUCA1 GPR34 MMP9 GGN KCTD12 L1CAM LITAF TLR7 ATP8A1 TNFRSF11A EGLN3 PPARG CD53 TNFAIP2 CARD14 CXCL2 ANOS1 MESP2 SCD CD209 SIGLEC10 NR4A3 ANKAR DLX3 TASL FAM13C PROX1 TMEM236 SCN3B C1QC DOCK6 WAS TMT1A KLHL6 GPR155 LY75 SLAMF9 MAP3K8 MOB3B CLEC2B NEIL2 CYTIP LRRC25 NINL HCLS1 FCGR1A CPXM1 PPARGC1B CASP12 ATAD5 GALNT6 P2RY11 ADAM9 TREML1 MX2 CD1C BTBD19 EFNA1 NINJ1 MYOM3 DUOX1 OTX1 SNAI3 GRB2 CXCL16 TMED5 LIPA ATP6V1C1 MGAT5B EPHB2 CAMK2N2 MILR1 SIRPA NCF1 B3GALT2 KRTAP5-9 CCDC69 TMEM273 PNKD CYBB IFI44 PYHIN1 HSPG2 ZC3H12D FCN1 NOG C5AR1 GAB3 HID1 NOXA1 SLC25A26 MCEMP1 SIRPB1 ENOX1 ADAM8 SIGLEC15 PRLR TSNAXIP1 UBASH3B NPC2 FBXO6 FFAR4 GPR84 PARP4 IFNLR1 IMPA2 RNF144B FBXO2 ARHGEF25 NHLRC3 NPIPA1 PCDHB16 SLC47A1 ACTG2 CADM1 TMEM51 JPH3 GSDMA PPIF ANO1 HSBP1L1 NPIPB13 HES4 GMFB LGALS3 ASB14 ADORA3 FIG4 ERFL ERC2 ZFPM1 SEMA4A SLAMF6 REPS2 PDIA2 PRKCD CR1 ETNK2 RAB38 JAG2 FAM229A AQP9 DMPK SGK3 SASH3 SLC49A4 SPON2 FRRS1L EPSTI1 YPEL4 CACNA2D4 OGFRL1 NRROS STAC3 KMO SPINT2 SLITRK5 SPPL2A CNIH3 TAGAP UNC13D B4GALNT4 SKAP2 HTR7 ZNF491 ZNF730 COL23A1 CD302 PITPNM3 SEMA3G FPR3 TFEC SDSL CLIP4 RAD50 ATP13A3 ST3GAL6 HK2 GCLC C16orf54 DDIAS GPRIN3 ACSL1 ANKRD65 CIAO2A STRA6 C3 CTSL RNASE2 ICAM4 CRIP2 TMEM121B SLC7A8 TGFBI PIK3R5 KNDC1 RENBP LGMN DOCK10 MYEOV RAC2 PYGL PDE6G MFAP4 SOX6 TBXA2R CLYBL SLC8A1 MCOLN1 PTGES3L CARD9 SLC6A6 SCIMP CORO1A GNGT2 MRO NPR1 PLEK GNPTAB MLIP PEX5 FGF5 STX11 FMNL1 GPR157 ANGPTL8 CYBA TLR1 ST14 TM4SF19 PYROXD2 TNFRSF21 PSTPIP2 ASAH1 DCST2 GNPDA1 BARD1 RUFY1 ST18 SCARB1 ARHGAP33 ACOT11 FLVCR2 CLTCL1 LRRTM2 BST2 DOK3 RCAN3 SLC40A1 RAP1GAP2 SLC38A6 GLI1 TYMP RASGRP4 EFNB3 OAS2 HVCN1 FST LPL SLFN13 FCHO2 HS3ST5 ALDH8A1 CXCL1 CYP1A1 DENND4C MASP1 NCEH1 CD80 SLC9A9 SGMS1
Column: 13075_2026_3849_MOESM3_ESM.xlsx-M2_vs_No_macro_SF-M2_vs_No_macro_SF

Paper: PMC13543596 (part 3 of 3)
